Paper: PMC6333396
Source: Rummagene, which extracts columns of genes from supplementary tables. Genes are given as human symbols even where the study used another organism, and not in the table's order.

Column: es8b04281_si_002.xlsx-SI_Table_11a-Unnamed_3
Caption: es8b04281_si_002.xlsx
Genes (166): MITF FOXK2 FOXK1 EMX2 FOXL1 BHLHE22 ZNF143 MXI1 TFAP2B SP3 ELF4 NRL NR2C2 FOXO6 NEUROD1 E2F6 ASCL1 ZBTB33 ATF7 SP4 ERG CREB3 HINFP E2F4 PHOX2A ELK4 FOXB1 NFATC2 MLXIPL OLIG3 ZNF740 SP1 SPIC SPIB FOXD1 ELF3 IRF7 FIGLA OLIG1 PBX3 ZNF354C ZBTB7C MEIS2 TFE3 TWIST1 ZIC4 RBPJ KLF9 RFX5 IRF1 MEF2C SP8 FOXP3 NR2F1 NRF1 MEIS1 ELF1 KLF14 RFX4 REST FOXC2 ZBTB7B SIX2 RFX2 ZIC1 PKNOX1 ID4 PAX5 RXRG REL SREBF1 TFDP1 FEV PBX2 ERF CTCF EGR3 FLI1 MEOX1 SP2 ZBTB7A TFAP2C RFX3 TFEC NFYB EGR4 MEF2A KLF16 SREBF2 NHLH1 PROP1 EHF FOXG1 ETV1 NEUROG2 FOXI1 KLF4 RUNX1 THAP1 TFEB ZNF24 ZSCAN4 ZNF263 NFKB2 ETV4 ETV2 BHLHE41 PPARG MYCN HMBOX1 SNAI2 FOXD2 TCF3 ELK3 HNF4G FOXP1 RXRB ZNF384 USF2 EGR2 USF1 JUN ETS1 ELK1 MSC TFAP2A ETV6 IRF8 ELF5 BATF3 TCF4 POU4F1 IRF9 FOXO4 BHLHE23 FOXP2 PLAG1 MZF1 MYC RELA ZIC3 YY1 IRF3 TFAP4 IRF4 NFYA NR4A2 RREB1 FOXC1 POU5F1 ZEB1 IRF5 OLIG2 INSM1 FOXA1 FOXO3 CTCFL KLF5 E2F8 ETV5 MLX KLF13 BHLHE40 GLI2 CREB1 ETV3

Column: es8b04281_si_002.xlsx-SI_Table_11b-Unnamed_3
Caption: es8b04281_si_002.xlsx
Genes (131): NRF1 RXRB REST ETV3 FLI1 SP2 RREB1 USF2 PLAG1 CREB1 NR2C2 ELF5 ZNF384 ZEB1 NEUROG2 FIGLA TCF3 FOXC2 NRL ELF1 CTCF FOXK2 TFAP4 RXRG TWIST1 MEIS2 TFEB ZBTB7A ZIC1 SNAI2 USF1 NFATC2 SP1 FOXO6 ATF7 BHLHE22 E2F4 ELF3 THAP1 SPIB SPIC SP8 MXI1 EGR4 REL MITF ZNF263 NR2F1 FOXI1 HINFP ZBTB7C CTCFL NFYA POU5F1 HMBOX1 BHLHE40 ESR2 FOXC1 E2F8 MYC RUNX1 PBX3 FOXO3 ELK3 E2F6 BHLHE23 IRF1 ZSCAN4 KLF5 FOXG1 KLF13 FOXP1 EHF TCF4 EGR3 SP3 IRF8 PAX5 FEV ID4 KLF9 ZNF740 NEUROD1 ETV5 MEIS1 ELF4 OLIG1 ERF ZIC4 JUN FOXP2 ETV4 MZF1 TFEC EGR2 ZIC3 FOXD2 PROP1 ETS1 EGR1 OLIG2 GLIS2 ELK1 NHLH1 FOXK1 TFDP1 FOXO4 ZNF24 IRF9 ETV6 KLF14 FOXD1 FOXP3 KLF4 ETV1 KLF16 YY1 OLIG3 FOXB1 SP4 PHOX2A ELK4 IRF7 FOXA1 ZBTB33 ASCL1 NFYB PBX2 ZNF354C FOXL1 ERG

Column: es8b04281_si_002.xlsx-SI_Table_11c-Unnamed_3
Caption: es8b04281_si_002.xlsx
Genes (52): NRF1 MZF1 FOXL1 KLF13 CTCF ZNF263 FEV SPIC SP4 ELK4 CTCFL KLF9 EGR4 RREB1 FOXI1 SP2 CREB1 SP8 KLF5 NHLH1 ETV1 SP3 FOXG1 KLF14 FOXK1 ETS1 ERF ZNF24 FOXO6 FOXO3 SP1 KLF16 FOXD2 ZBTB7C FOXC1 FOXP3 NFYA NFYB FOXC2 ERG TFE3 FOXK2 ASCL1 ZNF740 FOXD1 FOXB1 HEY1 ZNF384 HINFP FOXO4 FOXP2 HEY2

Column: es8b04281_si_002.xlsx-SI_Table_11d-Unnamed_3
Caption: es8b04281_si_002.xlsx
Genes (80): EOMES FOXC1 SP4 FOXC2 E2F4 KLF5 BHLHE22 FOXP2 SP2 ZNF143 NFATC2 PLAG1 ZIC4 ZNF263 NHLH1 SP8 FOXO3 TFAP4 FOXI1 ASCL1 FOXB1 ETV5 FOXL1 KLF14 TCF4 FOXP1 KLF9 SP1 PBX3 CTCFL FOXG1 ELF1 KLF13 ZNF354C HMBOX1 MEIS1 ETV6 ZNF384 ELK4 MEF2C TCF3 NRF1 FOXF2 TWIST1 OLIG1 SP3 EGR3 RREB1 RUNX1 BHLHE23 PAX5 EGR4 FOXK2 MLXIPL ZBTB7A MZF1 PRDM1 ZBTB7C MITF NR2C2 FOXO4 ZNF24 KLF16 USF2 ZNF740 CTCF TFDP1 IRF1 NFYA SPIB BHLHE40 HINFP TBX2 FOXO6 FOXD2 MLX NFYB E2F6 NEUROD1 KLF4

Column: es8b04281_si_002.xlsx-SI_Table_11e-Unnamed_3
Caption: es8b04281_si_002.xlsx
Genes (133): FIGLA ELF4 CREB3 NEUROG2 FOXO3 BHLHE23 USF1 ZNF24 MEIS2 EGR4 SP8 SP4 TWIST1 NFYA ELF3 MEIS1 TFAP4 NFYB KLF16 BHLHE22 PBX3 KLF14 IRF7 FOXO4 KLF5 OLIG3 MSC TFEB FOXK2 PBX2 TGIF1 MYCN SP3 ZIC3 ASCL1 YY1 ETV6 FOXD1 ZNF384 ID4 ZIC1 SP2 ZBTB33 IRF5 NR4A2 FOXD2 CREB1 PAX5 ETV5 SP1 ELK4 MITF ETV1 NR2C2 IRF1 OLIG1 ZBTB7A USF2 FOXP2 MXI1 TCF3 SREBF1 ZNF143 ELF1 NRL RREB1 MZF1 TFEC ZIC4 FOXL1 ELK3 ETS1 ELK1 MLX ATF7 FOXP3 NHLH1 CTCF CTCFL ZNF354C ERG HEY1 FOXK1 FEV BHLHE41 ZSCAN4 ETV4 MYC FOXP1 TCF4 E2F6 HINFP FOXI1 NFATC2 SNAI2 RUNX1 ZEB1 EHF TBR1 ZNF740 KLF9 FLI1 E2F4 POU5F1 HIF1A NEUROD1 FOXO6 SPIC KLF13 ZBTB7C FOXC2 FOXB1 NRF1 ELF5 PKNOX1 FOXA1 MLXIPL FOXG1 ERF PLAG1 SPIB TBX5 EGR3 KLF4 NR2F1 FOXC1 ZNF263 BHLHE40 TFDP1 HMBOX1 ETV3 POU1F1 JUN

Column: es8b04281_si_002.xlsx-SI_Table_11f-Unnamed_3
Caption: es8b04281_si_002.xlsx
Genes (28): RREB1 EGR4 FOXK1 SP2 CTCF KLF5 KLF16 MZF1 SP4 ZNF384 NR2C2 KLF9 ZNF24 PAX5 FOXB1 NFYB USF2 ZBTB7C SP3 KLF14 KLF13 ASCL1 ZNF263 BHLHE23 SP8 CTCFL ZNF740 SP1

Column: es8b04281_si_002.xlsx-SI_Table_12a-Unnamed_3
Caption: es8b04281_si_002.xlsx
Genes (21): NR2C2 SP2 ETV6 NFE2 SP3 KLF5 SP8 E2F6 KLF14 ZIC3 ZNF24 FOSL1 KLF16 CTCF JUND SP1 CUX1 SP4 RREB1 PBX3 ZNF263

Column: es8b04281_si_002.xlsx-SI_Table_12b-Unnamed_3
Caption: es8b04281_si_002.xlsx
Genes (85): E2F4 KLF16 RXRG FOXL1 FOXK2 OLIG3 TCF4 SP4 HINFP PAX5 RXRB ZEB1 KLF5 KLF9 NFYA ZBTB7A CTCFL TFDP1 IRF1 FOXP3 ZNF263 FOXP2 ETV5 TFAP2A NEUROD1 E2F6 FOXB1 RREB1 KLF14 KLF4 ZNF354C BHLHE22 POU1F1 ZNF740 MITF PBX3 FOXI1 SP3 FOXO4 NR4A1 NR2F1 FOXC1 CREB1 NR2C2 FIGLA TFAP4 ESR2 SIX2 ZSCAN4 SP8 ZIC4 ZBTB7C NEUROG2 NHLH1 ZNF24 MYC ASCL1 ZNF384 KLF13 CTCF RFX4 RUNX1 FOXD2 MLXIPL SP2 OLIG1 SPIB NRF1 FOXG1 NFYB ZIC3 EGR4 OLIG2 TBP TCF3 MZF1 TWIST1 FOXC2 POU5F1 BHLHE23 SP1 USF2 MXI1 FOXP1 FOXK1

Column: es8b04281_si_002.xlsx-SI_Table_12c-Unnamed_3
Caption: es8b04281_si_002.xlsx
Genes (15): KLF13 FOXA1 ZNF263 TCF4 CTCF MEIS1 KLF9 TWIST1 KLF14 CTCFL SP1 SP8 KLF16 SP2 SP3

Column: es8b04281_si_002.xlsx-SI_Table_12d-Unnamed_3
Caption: es8b04281_si_002.xlsx
Genes (95): PLAG1 SPIB SP4 MEIS1 FOXK1 ZNF143 ZBTB33 FLI1 ZNF263 NRF1 CTCF SPIC CTCFL ELK1 KLF16 MITF TFAP2C ELK3 E2F6 PAX5 USF1 ZIC1 NFYA KLF5 FOXC1 NHLH1 ELK4 MZF1 TCF4 POU3F3 PROP1 ERF ERG ETV4 NFYB FOXI1 SP3 FOXC2 TFAP2A IRF2 PHOX2A FOXP3 EGR4 ETV6 ETV2 FOXK2 ZSCAN4 ZNF354C PBX2 E2F4 ZNF384 FOXP1 ZNF740 CREB1 RREB1 NR2C2 POU1F1 ZNF24 ZIC4 FOXP2 BHLHE23 SP2 FEV ID4 ETS1 KLF9 SP8 FIGLA FOXD2 FOXB1 FOXO6 TFDP1 ZEB1 NRL ASCL1 PBX3 ETV1 KLF4 TBR1 ZBTB7A FOXG1 FOXO4 KLF13 ELF5 IRF1 TFAP4 TCF3 FOXF2 KLF14 FOXL1 ZBTB7C ETV3 SP1 ETV5 TBX2
